Paper: PMC9426563
Source: Rummagene, which extracts columns of genes from supplementary tables. Genes are given as human symbols even where the study used another organism, and not in the table's order.

Column: mbio.01897-22-s0009.xlsx-Table_S4B-Unnamed_2
Genes (76): RPN1, DHX15, METAP2, USP14, EIF3D, SUPT4H1, SUPT5H, EDF1, CHAF1A, CCDC124, PSMC2, RPL21, MCM3, POLR2C, TCF25, GEMIN6, EIF3A, KAT2A, EIF3B, RPA1, CHAF1B, SF3A1, CETN3, DDX39B, EPS15, RPS19, PSMC5, RPS10, CELF2, RPS4X, RPS11, AQR, CCT5, EIF3F, MORC1, EIF3G, CPPED1, CDC5L, NUF2, RPN2, RPL27, CETN2, MCM6, WTAP, RPS9, EIF4A3, RFC5, OLA1, EIF3M, DDX60, RPS27, PABPC1, TSN, SNRPF, CPSF3, APEX1, HSPA1A, RPLP1, EIF3C, DKC1, RFC1, CHD1, SMARCA1, CEP170, STK3, SF3B3, PRPF8, SRSF12, PAIP1, POLR2E, RPS3A, SRSF4, EIF4G1, H2BC21, KRIT1, PSMC4
